Paper: PMC10572334
Source: Rummagene, which extracts columns of genes from supplementary tables. Genes are given as human symbols even where the study used another organism, and not in the table's order.

Column: ijms-24-14588.nxml--Symbol
Caption: of 4 proteins were increased (Table 1) and those of 23 proteins were decreased (**Table 2**)  List of IMP induced down-expressed proteins in the healthy mice hepatocytesC8AITIH4C5CFAHC9HPTDPP2TRML1C8GFKB11IDI1C4BFDFTITIH3SDC4HEMOCAD15ERO1BGATMDHX57KV5A9SQORDYL1
Genes (16): C4B, C5, C8A, C8G, C9, DHX57, DPP7, ERO1B, ERVMER34-1, GATM, IDI1, ITIH3, ITIH4, MRS2, SDC4, SQOR
